Source: Rummagene, which extracts columns of genes from supplementary tables. Genes are given as human symbols even where the study used another organism, and not in the table's order.

Genes (5): CXCR4 FADD IRAK1 ROCK1 STAT1
Column: MBI2011-437301.nxml--Targets
Caption: in understanding the role of miR-146a in immune responses and in disease (see also **Table 1**)  Summary of the described roles for miR-146a in immune responses and disease, with indicated references and known targetsSTAT1IRAK1IRAK1, TRAF6FADDCXCR4ROCK1EGFR, IRAK1IRAK1, IRAK2, TRAF6

Paper: PMC3200075
